Paper: PMC3404209
Gene lists read by software from the paper's tables and supplementary files (Rummagene). Names were converted to human gene symbols, whatever the organism studied; row order is not kept.

Column: v1.xml-Table_1-Gene_Symbol
Genes (12): ECM1, HTR2B, LMCD1, ROBO1, SATB1, LTA4H, MTUS1, EIF1B, CDH1, ID2, RAB31, FXR1
